Source: Rummagene, which extracts columns of genes from supplementary tables. Genes are given as human symbols even where the study used another organism, and not in the table's order.

Genes (89): GAPDH, AKT1, BRAF, CASP9, MCL1, BCL10, BAG3, CYCS, CASP7, BNIP3, BCL2, CASP4, TNFRSF21, BCL2L1, BFAR, BAX, TP53BP2, CFLAR, RPLP0, CASP6, BCL2A1, CASP8, APAF1, TNFSF10, LTBR, BIRC5, HPRT1, IGF1R, IL10, CIDEA, BAK1, CRADD, BCL2L10, TNFRSF11B, CASP1, BAG1, BIRC2, PYCARD, CIDEB, DFFA, DIABLO, BNIP3L, BIRC3, BCL2L11, DAPK1, CASP3, NOD1, CD27, TRAF2, CASP5, BCL2L2, RIPK2, BIK, TRAF3, CASP10, TRADD, TNFSF8, TNFRSF9, ACTB, NOL3, CD40LG, CD40, TNFRSF1B, TNF, BAD, TNFRSF10A, BIRC6, NFKB1, NAIP, TP73, FAS, TNFRSF1A, CASP14, GADD45A, TNFRSF25, ABL1, TNFRSF10B, B2M, FASLG, BNIP2, CASP2, LTA, CD70, FADD, AIFM1, BID, XIAP, HRK, TP53
Column: tjmed-54-05-1116.nxml-Supplementary_Table-Symbol

Paper: PMC11518357
